Paper: PMC13602260
Source: Rummagene, which extracts columns of genes from supplementary tables. Genes are given as human symbols even where the study used another organism, and not in the table's order.

Column: mmc7.xlsx-annotation_Fox_Dmrt_Sox-gene_combined
Genes (24): FOXB1 HSPB8 DMRT2 FOXD3 DMRT1 FOXK1 FOXP4 SOX8 FOXD1 FOXG1 FOXL2 FOXN4 SOX4 SOX6 FOXL1 FOXN3 SOX9 FOXJ3 SOX3 FOXQ1 SOX14 FOXC2 SOX2 FOXF1
